Paper: PMC12030255
Gene lists read by software from the paper's tables and supplementary files (Rummagene). Names were converted to human gene symbols, whatever the organism studied; row order is not kept.

Column: plants-14-01220.nxml-Table_1-Unnamed_4; plants-14-01220.nxml-Table_3-Unnamed_2
Genes (7): BBS9 C3 C6 C9 NUCLEOLIN PLAC8 SUPT20H
